Gene lists read by software from the paper's tables and supplementary files (Rummagene). Names were converted to human gene symbols, whatever the organism studied; row order is not kept.

Genes (23): GAPDH HBEGF CELSR1 NPPB NKX2-5 RSPO3 PDGFA HMOX1 TGFB2 EDN1 CTCF NQO1 FLNB CD24 RASIP1 NOG ALDH1A1 ALDH2 ALDH3B1 MET CXCL12 SOD2 AQP1
Column: 13287_2020_Article_1828.nxml--Genes
Caption: PCR using QuantiFast SYBR Green PCR Kit (Qiagen). Primer sequences are shown in Table **1**  Primer sequencesCD24AQP1FLNBCELSR1EDN1HBEGFTGFB2CTCFNKX2.5NOGPDGFANPPBMETCXCL12RASIP1RSPO3HMOX1ALDH1A1ALDH2ALDH3B1NQO1SOD2GAPDH

Paper: PMC7382800
